Paper: PMC9226696
Source: Rummagene, which extracts columns of genes from supplementary tables. Genes are given as human symbols even where the study used another organism, and not in the table's order.

Column: AJA-24-231.nxml--Unnamed_0
Genes (7): BRDT, CEP112, DNAH6, HOOK1, PMFBP1, SUN5, TSGA10
